Paper: PMC5779628
Gene lists read by software from the paper's tables and supplementary files (Rummagene). Names were converted to human gene symbols, whatever the organism studied; row order is not kept.

Column: v1.xml-Table_1-gene
Genes (12): ATP1A1, ATP1A2, ATP1B1, ATP2A2, CACNA1C, CACNB2, CLIC1, CLIC2, CLIC4, KCNJ2, RYR2, SLC20A2

Column: v1.xml-Table_2-gene
Genes (74): ASIC3, ATP1A1, ATP1A2, ATP1B3, ATP1B4, ATP2A2, ATP2B2, ATP2B3, ATP2B4, CACNA1B, CACNA1G, CACNA2D3, CACNB1, CACNB2, CACNG4, CACNG5, CACNG7, CLCA4, CLCN3, CLCNKB, CLIC2, CLIC4, GJA1, GJA4, GJB5, GJC1, HCN1, KCMF1, KCNA2, KCNA3, KCNAB2, KCNB2, KCNC4, KCNE1, KCNE3, KCNF1, KCNG2, KCNG3, KCNH1, KCNH4, KCNH6, KCNH8, KCNJ2, KCNJ5, KCNJ8, KCNK1, KCNK15, KCNK18, KCNMB3, KCNQ1, KCNQ2, KCTD12, KCTD13, KCTD17, KCTD19, KCTD3, KCTD5, KCTD8, KCTD9, P2RX1, P2RX5, PIRT, RYR2, SCN1B, SCN3B, SCNM1, SCNN1G, TMC8, TPCN2, TRPA1, TRPC6, TRPM8, TRPV1, TRPV4
